Paper: PMC5118183
Gene lists read by software from the paper's tables and supplementary files (Rummagene). Names were converted to human gene symbols, whatever the organism studied; row order is not kept.

Column: v1.xml-Table_1-Mutations
Genes (5): CDK4, EN2, MECP2, MID1, SFRP1
